Paper: PMC7265247
Gene lists read by software from the paper's tables and supplementary files (Rummagene). Names were converted to human gene symbols, whatever the organism studied; row order is not kept.

Column: EMBJ-39-e104150-s007.xlsx-Details-Unnamed_4
Caption: Source Data for Figure 3  Click here for additional data file
Genes (756): A2M, ABCA13, ABHD12, ABLIM3, ABTB3, ACAD11, ACAT1, ACLY, ACO1, ACSBG1, ACTG2, ACTL9, ACTR1A, ADCY2, ADCY8, ADGRB1, ADPRH, ADPRHL1, AFAP1L1, AGPS, AHDC1, AKAP3, AKR1A1, ALB, ALDH4A1, ALDOA, ALDOC, ALK, AMPH, ANKAR, ANKRD39, ANXA2, ANXA5, ANXA6, AP1G1, AP2A2, AP2M1, AP3B2, APLP1, APPBP2, ARAP2, ARF3, ARHGAP12, ARHGAP26, ARHGAP27, ARHGAP33, ARHGAP35, ARHGAP42, ARHGEF33, ARPC1A, ARPC3, ARRDC3, ASAH1, ASCC3, ASH1L, ASPA, ATIC, ATP1A1, ATP1A2, ATP1A3, ATP1B1, ATP23, ATP2B1, ATP2B2, ATP5F1A, ATP5F1B, ATP5ME, ATP5PB, ATP5PO, ATP6AP1, ATP6V0B, ATP6V0D1, ATP6V1A, ATP6V1B2, ATP6V1E1, ATP6V1H, ATP9A, AXL, BAIAP2L2, BARX1, BCAR3, BCS1L, BEGAIN, BMPR2, BPGM, BPNT1, BRK1, BRS3, C4orf33, CA12, CA2, CAB39, CACNA1A, CACNG7, CADM3, CALB1, CALB2, CAMK2A, CAMK2B, CAMK4, CAMKV, CAND1, CAP1, CASKIN2, CAV1, CBL, CCBE1, CCKBR, CCNB1, CCT2, CCT3, CCT4, CCT6A, CCT8, CDC16, CDC50A, CDH5, CDK1, CDK5, CDKL5, CEP104, CERK, CERS4, CFAP54, CHD5, CHGB, CHIC2, CIBAR2, CILK1, CKB, CKM, CKMT1A, CLASP2, CLCN6, CLCNKA, CLP1, CLTC, CMAS, CMKLR2, CMTM4, CMYA5, COPA, COPS3, CPD, CPE, CPNE5, CPNE6, CPSF6, CPT2, CPZ, CREB3L3, CRIP2, CRK, CRKL, CRMP1, CROT, CSNK2A1, CSNK2A2, CSPG5, CSRP1, CSTB, CTNNA3, CTNNB1, CTNND1, CUL3, CX3CL1, CYCS, CYFIP2, CYP21A2, DARS1, DBI, DCLK1, DDX1, DDX27, DDX3X, DDX56, DGCR6, DGKG, DHRS1, DISP2, DLG3, DLGAP3, DNAAF9, DNAH5, DNAJA1, DNAJB4, DNAJC1, DNAJC10, DNER, DOCK3, DOCK4, DOK4, DPP3, DPYSL2, DPYSL3, DPYSL5, DRD5, DRG2, DTX3, DVL1, DYNC1H1, DYRK1A, E2F7, ECHS1, EEF1A1, EEF1A2, EEF2, EFHD2, EFS, EIF2S1, EIF3A, EIF3D, EIF3G, EIF5A, ELFN2, EML3, ENO1, ENO2, EPM2AIP1, EPRS1, EPS15, EPS8, ERH, ERLIN1, ERMAP, ERP29, ESYT1, EVI2B, EXOG, FABP5, FAM186A, FAM20B, FAM81A, FANCA, FARP1, FASN, FAT4, FBXL17, FBXO15, FBXO39, FBXO41, FCER1G, FGF1, FHL2, FKBP1A, FKBP5, FLII, FLT1, FOXA1, FOXB2, FRK, FRS3, G3BP1, G6PD, GAB1, GABRA1, GABRQ, GAPDH, GAREM2, GCHFR, GDI1, GFUS, GIPR, GIT1, GJA1, GLB1, GLG1, GLRB, GLUD1, GLUL, GMDS, GOLIM4, GOT1, GOT2, GPD2, GPM6A, GPR139, GPR158, GPR3, GPR37L1, GPRC5B, GPX1, GRB14, GRIN2A, GRIN2B, GRIN2C, GSK3A, GSK3B, GSTP1, GUCY1A1, GUCY1B1, GUK1, H3-4, HABP4, HBA1, HDLBP, HEATR5A, HECW2, HEPACAM, HINT1, HIPK3, HOXB1, HOXB13, HSP90AA1, HSP90AB1, HSP90B1, HSPA12A, HSPA5, HSPA8, HSPE1, IAH1, IDH1, IFITM3, IGSF11, IL16, IL1RAPL1, IL40, ILDR2, INPP4A, INPPL1, IQSEC2, IRS1, IRS2, ISOC1, IST1, ITGA2, ITM2B, ITPKA, ITSN1, JAGN1, JAK2, JAM3, JCAD, JDP2, JUP, KANK3, KBTBD11, KCNAB3, KCNH1, KCNJ2, KCNJ4, KDR, KHNYN, KIAA0319, KIAA0513, KIAA0825, KIF12, KIFC2, KMO, KPNA1, KSR2, LACTB2, LANCL1, LANCL2, LCN8, LDHA, LDHB, LETM1, LIPN, LIX1L, LLGL1, LMLN, LPGAT1, LRP1, LRRC34, LRRC4C, LRRC7, LSAMP, LSM1, LSM11, LSM14B, LSM2, LY6H, LYST, MAD2L1, MAG, MAN2A2, MANF, MAOA, MAP1B, MAP2, MAP3K1, MAPK1, MAPK11, MAPK3, MARCHF8, MB21D2, MCRIP1, MDH1, MDH2, MECR, MED8, MEGF10, MGST3, MOB4, MPZL1, MPZL2, MRPL58, MRPS22, MT-CO2, MT-CYB, MTIF3, MUC19, MYADM, MYDGF, MYH10, MYH9, MYO5A, MYO7B, NAXE, NCK1, NCK2, NCKIPSD, NCOA5, NDRG2, NDUFA1, NDUFA8, NDUFB10, NDUFB11, NDUFB7, NDUFV1, NEFH, NEFL, NEFM, NEGR1, NEMF, NETO1, NEU3, NIPAL1, NIPSNAP1, NMUR2, NOC3L, NOL4, NPAS2, NPDC1, NPEPPS, NPHP1, NPY, NR2E1, NRBP2, NSD3, NSF, NSG1, NSUN4, NUDT9, NUP133, OBP2B, ODAD2, OPALIN, OPHN1, OR2B6, OTUB1, OTUD4, OXGR1, PACS1, PACSIN2, PAFAH1B1, PAK1, PALS1, PAPSS2, PARD3, PCCA, PCDH18, PCDH19, PCYOX1L, PDGFRA, PDHA1, PEAK1, PEBP1, PFKP, PGAM1, PGAP1, PGK1, PGM1, PGM2L1, PGM5, PHB1, PHLDB1, PHPT1, PI4K2A, PIK3CB, PIK3R1, PIK3R2, PIK3R3, PIN1, PIN4, PITPNA, PLA2G2E, PLCG1, PLCL2, PLD2, PLD3, PLEKHA6, PLPBP, PLPPR4, PLXNB2, PMM1, PNPLA8, PNPO, POLR1B, PPA1, PPIL2, PPP1CA, PPP1R13B, PPP1R16B, PPP2R2A, PPWD1, PRAG1, PRDX1, PRICKLE2, PRKCD, PRKCI, PSMA2, PSMA6, PSMA7, PSMB2, PSMB4, PSMB5, PSMB6, PSMC1, PSMC4, PSMD11, PSMD14, PSMD2, PSMD3, PTCHD3, PTH2R, PTPN1, PTPRJ, PTPRO, PTPRZ1, PTS, PTTG1IP, PURA, PYGB, RAB10, RAB12, RAB1A, RAB3D, RAN, RASA3, RASGRP1, RBCK1, RBMX, RC3H1, REC8, RGS10, RGS14, RGS17, RGS20, RHBDL3, RHEB, RHOB, RHPN2, RIDA, RMDN1, RNF213, RNPEP, ROS1, RPL10A, RPL11, RPL13A, RPL15, RPL21, RPL27, RPL3, RPL30, RPL31, RPL34, RPL6, RPL7, RPL8, RPN2, RPRM, RPS10, RPS13, RPS2, RPS6KA3, RPS9, RPSA, RYR1, RYR2, SAMD9L, SASH1, SASH3, SCAMP1, SCG2, SCRN1, SDC3, SDC4, SEC14L2, SELENOW, SEPTIN5, SEPTIN7, SERPINA10, SERPINA7, SFXN1, SH2D4A, SH2D5, SH3PXD2B, SHANK1, SHC2, SHC3, SHISA4, SIGLEC5, SLC12A9, SLC16A13, SLC1A3, SLC1A6, SLC20A2, SLC22A8, SLC25A11, SLC25A12, SLC25A3, SLC25A4, SLC25A5, SLC29A4, SLC35B3, SLC38A2, SLC4A4, SLC6A17, SLC6A7, SLC9A1, SLC9A4, SLIT2, SLITRK2, SLITRK4, SMG1, SMPD2, SND1, SNX4, SOCS7, SOD1, SOX6, SPAG17, SPMIP4, SPOCK2, SPRED1, SPRY2, SPTBN1, SRGAP3, SRSF1, ST6GAL2, STAG3, STAM, STAT1, STAT5B, STK24, STMN3, STT3A, STX19, STX7, STXBP6, SV2A, SV2B, SV2C, SWAP70, SYN3, SYNJ1, SYP, SYT1, SYT11, SYT12, SYT2, SYT3, SYT7, TAMALIN, TARDBP, TARS1, TARS3, TASOR2, TDG, TDRD12, TENT4A, TEX47, TGM5, THAP4, THSD7B, THY1, TIPRL, TJP2, TKT, TLCD3A, TMC5, TMEM106B, TMEM121B, TMEM164, TMEM245, TMEM54, TMEM63A, TMEM9B, TNFAIP6, TOLLIP, TOR1AIP2, TPI1, TPPP, TPRG1L, TPST1, TRA2B, TRAF4, TRAPPC10, TREM1, TRHR, TRIM2, TRIM69, TSG101, TTYH2, TTYH3, TUBB2A, TUBB2B, TUBB3, TUBB4B, TYW5, UBA1, UBE2L3, UEVLD, UGGT1, UNC13A, UNC80, UQCRC2, UQCRFS1, USP14, USP16, USP5, VAC14, VANGL2, VARS1, VASP, VAV1, VDAC2, VDAC3, VIPR2, VMA21, VPS18, VPS35, VPS36, VPS4A, VSTM4, VTA1, WAS, WASHC5, WASL, WDR1, XPNPEP1, YES1, YKT6, YRDC, ZBTB22, ZC3H12C, ZDHHC16, ZDHHC21, ZDHHC5, ZDHHC8, ZIC5, ZNF436, ZNFX1

Column: EMBJ-39-e104150-s007.xlsx-Details-Unnamed_11
Caption: Source Data for Figure 3  Click here for additional data file
Genes (32): CDK5, CILK1, CSK, CSNK2A1, DAPK1, DUSP2, EGFR, EPM2A, ERBB2, FRK, GSK3B, HIPK2, INSR, ITK, JAK2, KDR, LYN, MAP2K4, PDGFRB, PIK3CA, PIK3CD, PPP2CA, PRKACA, PTK2, PTPN1, PTPN2, PTPRA, PTPRB, PTPRC, PTPRZ1, UBASH3B, WEE2

Column: EMBJ-39-e104150-s007.xlsx-Details-Unnamed_12
Caption: Source Data for Figure 3  Click here for additional data file
Genes (21): BCAR1, CDH1, CRK, CSK, CTNNB1, DAPK1, GAB1, GRB2, GTF2I, IQSEC1, KPNA1, KPNA2, NCK2, PIK3R1, PKM, PLCG1, PTPN6, RASA1, RHOA, SHC1, STAT3

Column: EMBJ-39-e104150-s007.xlsx-Fold_Change_by_Protein_Type-Unnamed_7
Caption: Source Data for Figure 3  Click here for additional data file
Genes (55): ACLY, ALDOA, ARAP2, ATP1A3, ATP5PB, ATP6V1H, BPNT1, CALB2, CBL, CLASP2, CLCN6, CMTM4, CPD, DDX1, DTX3, EIF2S1, ELFN2, EPS8, FBXO39, FKBP1A, FRS3, GDI1, GLUD1, GPR158, GPRC5B, GRIN2A, GRIN2B, GSTP1, HSPE1, IDH1, IL1RAPL1, IQSEC2, JAM3, KIFC2, LCN8, LETM1, MAG, MEGF10, NDUFB10, OPALIN, PDHA1, PI4K2A, PIK3R1, PLEKHA6, PNPLA8, PTPN1, SLC38A2, SYT7, TGM5, TOLLIP, TRAPPC10, TRIM69, TTYH2, UBA1, YES1

Column: EMBJ-39-e104150-s003.xlsx-Phosphoscan_Results-Unnamed_3
Caption: many other proteins (47 unique protein names/43 unique protein groups/49 unique peptides) (Fig 3A; **Dataset EV**)  Dataset EV1  Click here for additional data file
Genes (79): ACLY, ALDOA, ANXA5, ARHGAP26, ARPC3, ATP1A3, ATP5PB, BEGAIN, C4orf33, CACNA1A, CALB2, CDK1, CLCN6, CLTC, CMTM4, COPA, CPD, DNER, DPYSL2, DTX3, DYRK1A, ELFN2, EPRS1, FBXO39, FKBP1A, GDI1, GLUD1, GLUL, GPR158, GPR37L1, GPRC5B, GRIN2A, HEPACAM, HSPE1, IL1RAPL1, IRS2, KIFC2, LLGL1, MAG, MAPK11, MOB4, NCK2, OPALIN, PDHA1, PHLDB1, PHPT1, PITPNA, PLCG1, PLD2, PLD3, PLPPR4, PMM1, PNPLA8, PRICKLE2, RBCK1, RGS10, RMDN1, RPL13A, RPSA, SDC4, SH3PXD2B, SLC38A2, SOCS7, SRSF1, SV2C, SYT7, TARS1, TDG, TGM5, TRAPPC10, TTYH2, TUBB2A, TUBB2B, TUBB3, UBA1, UNC13A, VPS36, YES1, ZNFX1

Column: EMBJ-39-e104150-s003.xlsx-SynGO_Annotation-Dataset_EV1_SynGO_Annotation; EMBJ-39-e104150-s003.xlsx-SynGO_Annotation-Unnamed_1; EMBJ-39-e104150-s003.xlsx-SynGO_Annotation-Unnamed_2; EMBJ-39-e104150-s003.xlsx-SynGO_Input-Unnamed_1; EMBJ-39-e104150-s003.xlsx-SynGO_Input-Unnamed_2
Caption: many other proteins (47 unique protein names/43 unique protein groups/49 unique peptides) (Fig 3A; **Dataset EV**)  Dataset EV1  Click here for additional data file
Genes (57): ABL2, ACTB, ANXA5, AP2B1, ATP1A3, ATP2B1, BEGAIN, BSN, CACNA1A, CALB2, CAMK2A, CAMK2B, CASKIN1, CFL1, CLTC, DLG2, DNM1, DPYSL2, EPHA4, FKBP1A, FYN, GAD1, GRIN2A, IGF1R, IL1RAPL1, KCNA1, LYN, MAGI3, MAPK10, NTRK2, NTRK3, PCLO, PLCB1, PLCG1, PLPPR4, PTK2B, PTPRD, PTPRF, PTPRS, RPL13A, RPS24, RPSA, SFPQ, SHANK1, SHANK2, SHANK3, SRC, SV2C, SYN2, SYNGAP1, SYT7, TANC2, TUBA1A, TUBB2B, UNC13A, VDAC1, YES1

Column: EMBJ-39-e104150-s003.xlsx-SynGO_Input-Dataset_EV1_SynGO_Input
Caption: many other proteins (47 unique protein names/43 unique protein groups/49 unique peptides) (Fig 3A; **Dataset EV**)  Dataset EV1  Click here for additional data file
Genes (161): ABL2, ACLY, ACTB, ALDOA, ANK1, ANK2, ANXA5, AP2B1, ARHGAP26, ARHGAP27, ARPC3, ATP1A3, ATP2B1, ATP5PB, BEGAIN, BSN, CACNA1A, CALB2, CAMK2A, CAMK2B, CASKIN1, CDK1, CDK2, CDK3, CFL1, CKMT2, CLCN6, CLTC, CMAS, CMTM4, COPA, CPD, DDX27, DDX3X, DDX3Y, DLG2, DNER, DNM1, DPYSL2, DTX3, DYRK1A, EIF2AK4, ELFN2, EPB41L3, EPHA4, EPRS1, FBXO39, FGFR3, FKBP1A, FYN, GAD1, GDI1, GLUD1, GLUL, GPR158, GPR37L1, GPRC5B, GRIN2A, HCK, HEPACAM, HSPA4, HSPE1, IGF1R, IL1RAPL1, INSR, IRS2, KCNA1, KCNJ10, KIAA1217, KIFC2, LLGL1, LYN, MAG, MAGI3, MAPK10, MAPK11, MAPK7, MAPK8, MAPK8IP3, MAPK9, MAPT, MOB4, NCK2, NPLOC4, NTRK2, NTRK3, NYAP1, NYAP2, OCRL, OPALIN, PCDHA4, PCLO, PCM1, PDHA1, PHLDB1, PHPT1, PIK3C2A, PITPNA, PLCB1, PLCG1, PLD2, PLD3, PLEKHA7, PLPPR4, PMM1, PNPLA8, PRICKLE2, PTK2B, PTPRD, PTPRF, PTPRS, RABGAP1L, RBCK1, RGS10, RMDN1, RPL13A, RPS24, RPSA, SDC4, SFPQ, SH3PXD2B, SHANK1, SHANK2, SHANK3, SIRPA, SLC38A2, SLC4A10, SLC4A4, SLC4A7, SLC4A8, SNRNP70, SOCS7, SPAG9, SRC, SRSF1, SV2C, SYN2, SYNGAP1, SYT7, TANC2, TARS1, TDG, TGM5, TNS3, TRAPPC10, TTYH2, TUBA1A, TUBA1B, TUBA1C, TUBA4A, TUBA8, TUBB2A, TUBB2B, TUBB3, UBA1, UNC13A, VDAC1, VPS36, YES1, ZDHHC20, ZNFX1
